Paper: PMC4712549
Gene lists read by software from the paper's tables and supplementary files (Rummagene). Names were converted to human gene symbols, whatever the organism studied; row order is not kept.

Column: 13046_2016_283_MOESM4_ESM.xlsx-Leukemia_genes-Gene_Symbol
Genes (11): CCL11, CCL2, ICAM1, IGF1, IL1A, IL1B, LILRB4, NSD1, PER3, RAPGEF3, SERPINE1

Column: 13046_2016_283_MOESM4_ESM.xlsx-Cancer_genes-Gene_Symbol
Genes (24): ALOX15, BID, CCND1, CD248, CD34, CTNND1, CTSE, ERBB3, ESR1, FGF5, FGFR3, GPRC5A, IGFBP4, LRP1, MMP9, MUC2, NEK8, PDGFA, PTGS2, PTP4A3, RBMX, SLC5A5, SMURF2, UNC5B

Column: 13046_2016_283_MOESM1_ESM.xlsx-MTI_pairs-Target_Gene
Genes (39): ASF1B, ATF4, BCL2L2, CAMK2G, CD44, CDC42, CDK6, CSE1L, CSNK2A1, CTBP1, CTNNB1, E2F1, E2F6, ESRRA, EZH2, FXN, GPC3, IGF1R, IRAK3, IRF1, KDM1A, MAP2K3, MAPK8, MITF, NCOA2, NKRF, PLXNB1, PRDX3, PTEN, PTGS2, PXN, RUNX3, SMAD4, TP53, TWIST1, VASP, VEGFA, XBP1, YBX1

Column: 13046_2016_283_MOESM3_ESM.xlsx-MTI_pairs-target_gene
Genes (371): ABAT, ABL1, ABRAXAS1, ACP3, ACVR1, ADAM10, ADAR, AFF1, AGA, AGO1, ALX4, AP1B1, AP1G1, AP1S3, APAF1, APEX1, APPL2, ARL8A, ARSD, ATG16L1, ATM, ATMIN, ATP23, ATXN7, AUTS2, AXL, BAZ2A, BCCIP, BHLHE40, BIRC5, BMAL1, BMI1, BMPR2, BRCA1, BRCC3, BRIP1, BTAF1, CA2, CAB39L, CALR, CAMK2D, CAT, CBX3, CBY1, CCDC47, CCDC80, CCNA2, CCND1, CCND3, CCNG2, CCR2, CD164, CD36, CDX2, CELF1, CEP43, CGNL1, CHST3, CIAO1, CIDEA, CNOT2, COL4A5, COP1, COPS2, CPEB1, CREB1, CRYM, CSF1, CSNK1D, CTBS, CTSF, CTSS, CUL3, CUL5, CYTH1, DAB2IP, DAZ1, DAZ3, DAZ4, DCLRE1B, DDX6, DEDD, DEDD2, DERL2, DERL3, DHFR, DICER1, DNMT3B, DOC2A, DOCK3, DR1, ECSIT, EDN1, EDNRA, EGFLAM, EGFR, EGR1, EI24, EIF2S1, EIF4B, EIF4H, EIF5A2, EPC2, ERC1, ERCC4, EVI5, FANCC, FANCM, FBXO25, FEN1, FGF3, FGF9, FGFR1, FGFR1OP2, FLI1, FOXA1, FOXP1, FOXP2, FOXP3, FRAT1, GABPB1, GALC, GATAD2A, GNL1, GOPC, GPX4, GSK3B, GTF2H1, HACD3, HBEGF, HDAC2, HDAC3, HIPK2, HMGB3, HOPX, HOXC8, HR, HSD17B8, HYOU1, ID4, IDS, IFNAR2, IGF1, IGF2BP1, IGF2BP3, IGF2R, IGSF3, IKZF1, IKZF3, IRF1, ITPR1, JAG1, JARID2, JDP2, JMY, JUN, KIRREL3, KLF10, KLF12, KLF6, KLF9, LIG4, LIPA, LNP1, LPP, LRP12, LRP2, LRP4, LRP8, M6PR, MAP3K20, MAP3K8, MAP4K5, MAPK1, MAPK14, MAPK9, MBD2, MCF2L, MCM3, MCM6, MDFIC, MDM4, MECP2, MED10, MED11, MED15, MED19, MED20, MED22, MED4, MEIS2, MIA3, MINK1, MITF, MLLT10, MMD, MMP2, MTDH, MXI1, MYB, MYCL, NABP1, NCK1, NCKIPSD, NCOA2, NCOR2, NECAP1, NET1, NF1, NFAT5, NFATC3, NFIC, NIBAN1, NOS3, NOTCH2, NPAS2, NPAT, NRG4, NRIP1, NRIP2, NSD1, NSD2, NUFIP1, OPHN1, PAK6, PARG, PCYOX1, PDE5A, PDGFB, PGF, PGP, PICALM, PIK3R5, PIM1, PIWIL4, PKD2, PKNOX1, PLAU, PLBD2, PNPLA7, PODXL, PPARG, PPM1A, PPM1D, PPP2CA, PPP6C, PRCP, PRDX3, PRIM2, PRKAA1, PRLR, PRMT6, PROP1, PSAP, PSIP1, PUM1, PUM2, PURB, QKI, RAB27A, RAB8A, RAD1, RAD18, RAD50, RAD51, RARB, RASSF8, RBM3, RBX1, RERE, RERG, RHOA, RHOQ, RHOU, RLIM, RPA2, RPA4, RPAIN, RRM2B, RUNX1, RXRB, RYBP, SALL4, SAP18, SATB2, SCARA5, SCMH1, SENP2, SETX, SHC2, SHISA5, SHROOM4, SIK1, SIRPG, SLC11A2, SLC17A5, SLC49A4, SLC8A1, SMAD4, SMARCA5, SMARCD2, SMC6, SMOC1, SNAI2, SOCS2, SOD2, SORL1, SOS2, SOX4, SOX8, SP100, SPEN, SRP14, ST8SIA1, STAMBP, STAT2, STAT5B, STEAP3, STRN3, TAF1, TBL1X, TBX19, TCEA3, TCF12, TEAD2, TEAD3, TFAP2C, TFEC, TFRC, TGFBI, TGFBR1, THBD, THRAP3, TIA1, TK2, TLE5, TMEM192, TNRC6A, TP73, TPM1, TRIM23, TRIM27, TRPS1, TSC1, TUT4, TWIST1, UBA3, UBN1, UCP3, ULK2, USP20, USP22, UVRAG, VAPB, VDR, WDR33, WRN, WWP2, XPO5, YWHAQ, ZBTB18, ZEB2, ZFHX3, ZFP36L1, ZHX2, ZHX3, ZMAT3, ZMIZ1, ZNF12, ZNRF2, ZSWIM7
